Paper: PMC10232370
Gene lists read by software from the paper's tables and supplementary files (Rummagene). Names were converted to human gene symbols, whatever the organism studied; row order is not kept.

Column: 41586_2023_6091_MOESM7_ESM.xlsx-Panel_f-Unnamed_0
Genes (11): BBS9, C12orf57, C2, C3, C4A, C5, C6, C7, C9, PLAC8, SUPT20H
